Paper: PMC4492919
Gene lists read by software from the paper's tables and supplementary files (Rummagene). Names were converted to human gene symbols, whatever the organism studied; row order is not kept.

Column: nihms642462.nxml--Gene_Symbol
Caption: and PSMB4 in layer 5 pyramidal cells were significantly lower in the schizophrenia subjects (**Table 3**)  qPCR validation of selected transcripts and correlations with array results across subjectsqPCRATP5C1UQCRQCOX4I1IDH3BSDHBATP5BNDUFB2MRPL33VDAC3TOMM20CUL4AFBXW7UCHL5PSMA2CUL3COPS4NDFIP2PSMB4
Genes (18): NDUFB2, MRPL33, CUL3, COPS4, UQCRQ, TOMM20, PSMB4, SDHB, FBXW7, PSMA2, CUL4A, COX4I1, UCHL5, VDAC3, ATP5F1B, NDFIP2, IDH3B, ATP5F1C

Column: NIHMS642462-supplement-1.docx-3-Unnamed_0
Caption: substance use diagnoses, and psychotropic medication use at time of death are provided in **Supplemental Table 1**
Genes (9): CUX2, RPRM, COL5A2, HS3ST2, PCDH8, CARTPT, CHN2, CALB1, FEZ2

Column: NIHMS642462-supplement-1.docx-4-Transcript
Caption: substance use diagnoses, and psychotropic medication use at time of death are provided in **Supplemental Table 1**
Genes (10): SDHB, ATP5F1B, UCHL5, FBXW7, PSMB4, MRPL33, UQCRQ, ATP5F1C, COPS4, NDUFB2

Column: NIHMS642462-supplement-1.docx-7-Unnamed_0
Caption: substance use diagnoses, and psychotropic medication use at time of death are provided in **Supplemental Table 1**
Genes (8): COX7A1, UQCRQ, PSMC6, LGALS1, CALR, TIMM10, NDUFV1, RPS9
